Paper: PMC8974201
Source: Rummagene, which extracts columns of genes from supplementary tables. Genes are given as human symbols even where the study used another organism, and not in the table's order.

Column: KBIE_13_2015880.nxml--Gene_symbol
Caption: According to TargetScan prediction, 25 targets of miR-100 were identified (**Table 2**)  Targets of miR-100 based on TargetScan predictionEPDR1HS3ST2KBTBD8FKBP5SMARCA5MTORFZD8RASGRP3CLDN11TRIB2ZBTB7ATMEM135ST5PPP1CBNXF1SLC44A1RRAGDZZEF1CYP26B1TAOK1THAP2BMPR2ZNRF2AGO2FZD5
Genes (25): AGO2, BMPR2, CLDN11, CYP26B1, DENND2B, EPDR1, FKBP5, FZD5, FZD8, HS3ST2, KBTBD8, MTOR, NXF1, PPP1CB, RASGRP3, RRAGD, SLC44A1, SMARCA5, TAOK1, THAP2, TMEM135, TRIB2, ZBTB7A, ZNRF2, ZZEF1
